Gene lists read by software from the paper's tables and supplementary files (Rummagene). Names were converted to human gene symbols, whatever the organism studied; row order is not kept.

Genes (9): CSRP1, ZNF738, STC1, EPAS1, LOX, MAFF, HILPDA, NOG, CNTN1
Column: srep07465-s1.pdf-0-Gene_Name
Caption: Supplementary InformationSupplementary information

Genes (12): TSC22D3, S100Z, CD44, DKK2, XK, DNAH17, KISS1R, SPARC, RBP7, USP9X, CHMP1B, BHLHE40
Column: srep07465-s1.pdf-1-NDRG1
Caption: Supplementary InformationSupplementary information

Paper: PMC4264014
